Gene lists read by software from the paper's tables and supplementary files (Rummagene). Names were converted to human gene symbols, whatever the organism studied; row order is not kept.

Genes (11): ALKBH5, ANKRD13A, DUSP1, EZR, GPR146, GREM2, KLF4, PDE5A, PIP5K1B, SLA, SWAP70
Column: supp_rev3_bbag627.docx-22-Gene

Paper: PMC13761213
